Source: Rummagene, which extracts columns of genes from supplementary tables. Genes are given as human symbols even where the study used another organism, and not in the table's order.

Genes (26): CLIC5, CHI3L1, FMOD, MERTK, POSTN, PROS1, TREM2, ARC, PRG4, CD14, CD68, GAS6, DKK3, AXL, PTGDS, PDGFRL, HBEGF, CD34, NOTCH3, CTHRC1, CD48, CD248, CXCL12, FOLR2, MFAP5, ACTA2
Column: 41467_2024_45341_MOESM1_ESM.pdf-1-Epitope

Genes (11): CD163, FCGR3A, MARCO, SERPINB2, ICAM1, S100A8, PTGS2, AREG, LYVE1, CD83, IL1R1
Column: 41467_2024_45341_MOESM1_ESM.pdf-2-Unnamed_0

Genes (12): CD8A, PTPRC, CD5, CD4, FAP, ITGB2, KLRB1, IL7R, CD2, PECAM1, GZMB, GZMK
Column: 41467_2024_45341_MOESM1_ESM.pdf-4-Epitope

Genes (14): MRC1, CD4, CD163, CD55, CD68, CD19, CD34, THY1, MCAM, PECAM1, CD8A, APOE, AXL, PTPRC
Column: 41467_2024_45341_MOESM1_ESM.pdf-5-Epitope

Genes (8): TNMD, MERTK, DKK3, PDPN, LYVE1, GAS6, POSTN, FMOD
Column: 41467_2024_45341_MOESM1_ESM.pdf-6-CLU_Clusterin

Genes (8): LYVE1, TREM2, CD14, CD163, MRC1, MERTK, CD48, CD68
Column: 41467_2024_45341_MOESM1_ESM.pdf-9-Epitope

Genes (5): CD14, THY1, PECAM1, PTPRC, PDPN
Column: 41467_2024_45341_MOESM1_ESM.pdf-10-Epitope

Genes (733): BRD2, CD24, RPS27, MGP, CTSF, HSPH1, AHNAK2, SERPING1, FBLN5, COLEC12, RPL15, PLAUR, VCAN, MAP1LC3B, GAPDH, CELF2, PMAIP1, YWHAH, SERTAD4, LRRN4CL, CPXM1, SLIT3, PFN1, GAS6, VKORC1, CD81, ENPP1, NOVA1, ID1, PRDX1, ARL4C, NTN4, EPB41L3, CAMK2N1, GLIPR2, ADGRG2, MYC, NID2, NFIL3, IGFBP7, RSPO3, SCG2, TRPS1, DSE, RPL13A, ANK2, VGLL3, KLHL21, SLC38A2, CADM1, VEGFA, CD99, UBC, INHBA, C11orf96, GYPC, LGALS1, SMOC1, JUN, CKB, PFKFB3, TSC22D2, EFHD2, ERF, SOD3, CLTB, UBE2S, TSPO, GALNT15, DNAJB1, APBB1IP, CAPS, CALM1, RPS23, PLPP1, PCOLCE, FOSL1, PALM, PROCR, PKM, RHOB, BBLN, BCAT1, YWHAG, NTAN1, LRRC17, TPT1, IL13RA1, KCNMA1, RELL1, LGALS3BP, RBP4, HBB, HTRA3, ANKH, RPL23, DLGAP4, SSPN, RGS16, TMEM196, RAB13, MCL1, ITGAV, PLS3, F5, ADAMTS5, MFAP5, ADGRE5, EIF4A3, COL5A2, DCLK1, GPRC5A, FXYD5, SLC2A12, NRP2, EBF1, VWA1, SSBP2, DPYSL3, PHLDA2, COL12A1, CD34, IGFBP4, PTMS, COMT, S100A10, EPHA3, ECRG4, BGN, INSIG1, RABAC1, POLR1F, PLA2G2A, MAFB, JUND, HSPA1A, ELN, A2M, CFI, MRC2, OMD, OSR2, KLF6, CCNL1, MDK, RPS4Y1, GXYLT2, SEMA3E, NAP1L1, FOXC1, SBDS, ANTXR1, TSPAN15, FYN, NFIA, SNAI2, CXCL14, DNAJA1, PPFIBP1, UACA, ACTG1, PALMD, RAMP2, POSTN, MT-ND5, PTGS2, ADI1, ITM2B, CAV1, SERPINF1, CTSH, CD44, SLC44A1, DIO2, ZIC1, AKR1C3, PDGFRA, CMTM3, EGR3, PFKP, ITGA6, PMEPA1, ARL2, LAMB1, GJB2, HSPA1B, CD70, SCARA3, ADAMTS1, CHST2, SERPINA3, NNMT, ZNF385A, CD9, EIF4A1, NFKBIZ, HSP90AB1, TMEM176B, CFB, HMCN1, SRPX2, LAMA4, RPL37, RPL19, CDKN1A, DKK3, TAGLN2, PTHLH, RAB32, TMEM119, FKBP9, CILP2, PDGFRL, TUBB4B, HES1, CRIP1, S100A11, DCN, C1S, CEBPB, FTH1, SOX5, PRG4, STEAP4, C10orf105, IFITM2, PLPP3, AKAP12, ABL2, ACTB, HBEGF, COL6A3, C1QTNF4, RBMS3, GAS1, RPL36A, RPL39, TUBA1C, SNED1, CXCL3, COL1A2, COL14A1, MGST1, SFRP2, NTRK2, CYB5R3, ABLIM1, ID3, EVI2A, DYRK3, SMOC2, ID4, YWHAQ, DBN1, CAVIN1, CTSK, HAS2, GADD45G, RBBP6, APOE, KDM6B, TGFBI, EDIL3, GGT5, MFGE8, TMSB4X, TNFSF9, SLC39A14, TGIF1, HTRA1, H2AZ1, ICAM1, PIEZO2, ANXA7, CDH11, ADGRD1, RPS8, NFATC2, THBS3, GPNMB, CDO1, RARRES1, MIDN, CP, PTGDS, TUBB2A, SFRP4, CHI3L1, SGK1, RPL34, TPM2, UGDH, PCDH9, NFIB, FOS, TUBA1B, CSRP2, CLIC5, AEBP1, KCTD12, GALNT16, GADD45B, RPL36, SLPI, TNXB, COL6A2, SERPINH1, BICC1, IL32, SFRP1, HSPB6, LOX, SPRY1, BAG3, OLFML2B, BMP4, CFD, FNDC1, TRIO, CCN5, DDAH2, GAS7, WTAP, AXL, CSRNP1, SEMA3A, BZW1, RPS18, RPS19, BASP1, SERTAD2, DHRS3, MAP4K4, ALDH1A3, ANGPTL2, LOXL1, PALLD, TGFBR3, THBS2, TUBB2B, MAN1A1, CAPG, THY1, MMP2, ZFP36, SOCS3, CILP, ANXA1, LTBP2, COL8A2, ENPP2, BMP6, ID2, MT2A, FAM107B, ECM1, BTC, CREB5, SERPINE1, PTN, ISM1, SOD1, RRAD, CSGALNACT1, ANXA5, SEPTIN11, COL8A1, FGFBP2, PDLIM1, MEDAG, TXNIP, IRF1, AMD1, NBL1, CD55, CRLF1, CDA, WLS, MFAP2, RPL28, CLU, SEC11C, METRNL, PHLDA1, DEFB1, SORBS2, COL3A1, TNFRSF12A, BMP2, SGCE, DDX17, PRSS23, S100A3, HAS1, COL6A1, BTG3, HTRA4, PLEKHA1, TGFBR2, CLIC1, KLF4, ITGBL1, PLTP, VSIR, RHOC, BOC, COX7A1, KLF10, TREM1, MYO1D, FAM180B, HDAC7, GSN, CDH13, TPM1, PNISR, C1R, NREP, GFPT2, GEM, BTG2, SLC5A3, PIGT, COMP, DDIT4, COL1A1, ACTN1, MT-CO3, THBS1, CLEC3B, MT1E, SDCBP, PCOLCE2, CD68, CCDC80, SQSTM1, FOSB, SELENOS, COL15A1, UGP2, APLP2, FBLN1, MT1A, TMEM176A, LRP1, ADIRF, OLFML1, COL5A1, TSHZ2, MARCKS, PLXDC2, KCND3, OLFML3, DPT, C2, EMP3, NPTX2, JUNB, PTGFRN, GASK1B, ECM2, CTSL, VSIG10L2, ARRDC3, TPM4, RAB31, TNC, MT1M, CD248, FNIP2, IL1R1, ENO1, RPL5, CCNI, LAMC1, HLA-A, MAML2, XBP1, CUX1, ZNF385B, IGF1, AQP1, TFPI, PDK4, EGR1, OLFML2A, HHIP, NT5E, CALU, ARPC2, CRTAC1, ABCA8, LMNA, FRMD6, ITGB8, MEST, LRRFIP1, RGS2, RCN3, GPX4, FHL1, FSTL1, SMAD7, RYBP, HMOX1, KLF9, SLC19A2, FN1, HSPB1, PCSK6, ACAN, TUBA1A, PODN, CCN1, LTBP4, CERCAM, ADD3, HCFC1R1, IFI27, ADAMTSL4, HSD3B7, C1QTNF3, COL4A2, NPTN, SH3BGRL3, ERRFI1, PTGFR, FTL, CTSO, MYL9, CRABP2, UAP1, RARRES2, PI16, MYLIP, PXDC1, ANK3, ASPN, RUNX1T1, S100A4, TIMP3, CRIP2, ATF3, ACKR3, DLX4, C1GALT1, MXRA8, FBN1, SCRG1, ATP6V0C, NAMPT, NFKBIA, NR4A2, AHR, RGS3, SERPINE2, CST3, MAP1B, MKNK2, PPP1R15A, SOX4, S100A6, FLRT2, HSPA8, NR4A1, MARCKSL1, IGFBP6, SPARCL1, FGF7, FABP5, SPON1, CFL1, MT-ND3, ZMAT3, SFPQ, HLA-E, PNRC1, EMILIN2, OAF, NPM1, C3, CYBRD1, KCNE4, LPP, FGF18, PTGIS, CDKN1C, SERPINA1, TUBB, ATP1B1, TM4SF1, MMP3, SETBP1, MYL6, EFEMP2, CCN3, RHOBTB3, FBLN2, TAGLN, CXCL2, HBA2, RPS15A, MMP14, DPP4, PLP2, ABHD2, CYP1B1, GLT8D2, FXYD6, TIPARP, MT1X, CDON, CD151, CLEC11A, ZFP36L1, FMOD, SCARA5, YBX1, VMP1, NFIX, MFAP4, COL4A1, NEXN, SOD2, IGFBP5, TPPP3, RRAS, CHRDL1, RPS24, ANGPTL4, IRF2BP2, BNC2, CADM3, NDFIP1, TNFAIP2, ITGB1, CTNNB1, PCSK5, SLC3A2, TNFRSF11B, RGCC, COL16A1, TSC22D1, PLAU, FGL2, TXN, WWTR1, EZR, DBNDD2, MAFF, TWIST1, AK1, TNFAIP6, PIM3, SELENOP, GLIS3, TMSB10, EFEMP1, RERG, CTHRC1, GABRA4, VCAM1, SPON2, PABPC1, ANGPTL5, PDGFRB, EMP1, ARC, SMIM14, FABP3, CCL2, NPC2, CES1, DAB2, PIK3R1, PPP1R14B, MAT2A, PRELP, SRPX, COX17, ZNF106, SH2D1A, EPHX1, NHSL1, ANXA2, ISLR, IFITM3, BTG1, SAMHD1, CYRIA, RPL3, CRISPLD2, LDHA, CIB1, PLSCR4, HLA-B, H3-3B, CFH, ZFP36L2, MATN2, MXRA5, PKDCC, ANXA4, RETREG1, SPARC, BMERB1, DUSP1, ZYX, MAP3K8, IER3, TSPAN4, VEGFB, PAMR1, ANPEP, CXCL12, RASD1, CSF1, SLC40A1, SERTAD1, RPL35A, FIBIN, PLAC9, TUBB3, EML1, RCAN1, EMILIN1, CNN3, COX7A2, NFE2L2, ITM2A, CRISPLD1, SOX9, LHFPL6
Column: 41467_2024_45341_MOESM5_ESM.xlsx-Fibroblasts-gene

Genes (509): PLAAT4, SPON2, TRAPPC10, CD27, SELL, KLRF1, SOD2, RPS6KA3, RPS13, IRF8, DBI, ZFP36, FOS, UBE2F, CD40LG, BIN2, CTSW, IFITM1, CRIP1, S100A10, GNPTAB, MAP2K3, FCRL6, TRABD2A, SOCS1, CD300A, PRR5, H4C3, CXCR4, IFITM2, LIMD2, DIP2A, VIM, SATB1, CTBP1, TUBA1B, GATA3, SH2D1A, GAPDH, DTHD1, RAB27A, TYROBP, RBM38, FAM76A, SNX8, ARHGAP15, FAM107B, LITAF, COTL1, OAZ2, BTN3A2, TNFAIP8, PRR5L, YBX3, NBEA, OAZ1, SPIB, RPL32, PRKX, EEIG1, RCAN3, GNA15, NKG7, RPL36A, PTPN12, GALNT11, RPL23, SAMSN1, EHMT1, ZC3H12D, CLIC3, LCP1, MCL1, HLA-DQA2, C1orf56, SWAP70, SLAMF1, NREP, HIPK2, ITPRIP, SUN2, GZMK, CD82, GZMA, MEF2D, IRAG2, CXCR5, RORA, RBMS1, TENT5C, TLE1, HLA-E, NCOR2, LDHA, PLEK, SESN3, CEP78, RPL37A, TOMM22, DYNLL1, SLC15A4, CXXC5, PIM1, DSTN, TAGLN2, HLA-A, PPP1R15A, PSMB9, SORL1, CAPG, TNFRSF4, PTGER2, SERINC5, RPL18A, TUBA1C, NCR1, GABARAPL1, RASSF4, ALOX5, TNFRSF9, MFHAS1, METRNL, CTSD, AAK1, LY86, FCGR3A, CCL4, RALGAPA1, SRRT, ANKRD12, RPL11, ITGAX, CD247, TNFRSF1B, RHOH, CALM2, ZNF91, RAP1GAP2, CCDC50, S1PR5, ZNF165, PLAUR, KLRB1, CRIP2, FYB1, PCNT, C1orf21, NARF, SMAD7, CCL5, ITGA4, YPEL5, HLA-DPA1, LTB, CD40, RPSA, PTPN4, SLFN13, PPP2R5C, RPL9, RPS5, RPLP0, VAV3, ANXA1, KDSR, RPS9, HSH2D, BCL11B, ZBTB44, GNLY, ADGRG1, CD52, TLE5, MAFF, PPP1CB, HAVCR2, CD4, AHR, HOPX, B4GALT1, STING1, KLRD1, CHST12, PSMB8, RPS6, RPS16, ADAM19, EML4, ERVK3-1, BICDL1, TERF1, CYRIA, PHLDA1, HCST, MDFIC, SYPL1, TENT4B, DAPP1, RRBP1, PGAP1, LFNG, GNA13, RPL7, ZBTB16, CD44, CST7, TSPAN33, ENC1, GFOD1, RPS17, CCR7, IL6ST, SLC2A3, CCR6, SPOCK2, CD226, BASP1, CRTAM, NFIX, AP1B1, TAMALIN, CD83, WASHC4, MYO1F, MKNK2, GNA12, MRPL15, RAC2, HSPA8, FAM53B, SLA, SLAMF7, SAMHD1, FAS, NAP1L1, RPLP1, CD81, SLA2, AFTPH, BCL2A1, RGCC, LSM7, FGR, RUNX3, RPS11, CDKN1B, RPL37, YPEL1, SRSF5, LYN, ADAM28, SLC7A5, TUBA4A, ITGAM, PBXIP1, PLP2, INPP4B, EIF3E, EZR, CX3CR1, FCER1G, MAP3K8, EEF1G, ATP8A1, GK5, CDK5R1, RPL21, LGALS3, ZFP36L2, ID3, CCL3, GPR183, HLA-DRA, AUTS2, LBR, TGFBR3, HLA-DPB1, NEIL1, TXNIP, TNFRSF13C, OASL, P2RX5, CD28, GZMM, ATF3, RNF115, BCL11A, TMSB4X, CD63, SOCS3, LPCAT1, SRGN, KRT86, SYNE1, ARL4C, IFNGR2, FGFBP2, FXYD5, GPR171, APOBEC3G, PLK3, JUND, PDGFD, CEMIP2, HLA-C, PLAC8, UBE2S, OTULIN, S100A4, NFKBID, TMEM123, AQP3, TRAF4, IRS2, APOBEC3C, TFDP2, GNG7, ANTXR2, CTLA4, ARPC2, AOAH, FOXP1, NCK2, AGPAT4, PRF1, ISG20, PYHIN1, TET2, PHTF2, CD24, GGA2, CMC1, FLNA, PAG1, LEF1, SRSF2, PRKD3, DUSP16, SPPL2B, TNIP3, MARCKS, ICAM2, C12orf75, CD79A, TUBB4B, SRSF7, PARP14, CCL4L2, IL7R, RIPOR1, MZT2A, RPS23, FKBP5, S100A6, GSTP1, MARCKSL1, CD8B, CD74, ITM2A, UAP1, HES1, LDHB, PIKFYVE, ZEB2, IGFBP7, CD3G, SAMD3, TSC22D3, SIPA1, EFHD2, SLCO3A1, CCND2, PKIG, TIGIT, RPS20, PTPRE, PRDM4, JMJD6, TTC38, UGP2, ODC1, ANXA5, TNFRSF18, TNFRSF25, KANSL1, CD7, PLEKHA2, ITGB2, CTDSP1, LYST, AMD1, BACH2, ABHD17A, SNX9, BANK1, ANKRD28, ITK, AKR1C3, HLA-DQA1, SGK1, RUNX2, MAL, KLF6, MSN, PFN1, ITGAL, OSBPL10, PDE4D, ATM, EGR3, OSTF1, SLC2A6, TUBGCP4, SYNGR2, RPL22, RPL12, APMAP, TNFSF9, NCR3, S100A11, MYC, TBX21, GZMB, RPL5, N4BP3, B2M, HLA-DRB1, FOSB, CD3E, ARHGAP24, PMEPA1, STK26, TGFB1, IL2RB, CORO1B, LMNA, EOMES, ABI3, HLA-DRB5, ADD3, SEMA7A, ARID5B, SELPLG, FTH1, BATF, MGAT1, LAT2, RPL34, FTL, NUMB, RPS3A, JUNB, CDKN1A, HLA-F, CD8A, LYAR, TPT1, TCF4, EEF1B2, DUSP2, RBM39, PALM2AKAP2, MYADM, PDIA3, GABBR1, TIMP1, RGS1, KLRK1, AHNAK, CYBA, EBF1, CYSLTR1, DENND4A, RFX1, AKNA, CD55, TMEM120B, BTK, KYNU, DGKD, KIF21A, SSH2, PHLDA2, CCDC107, FLT3LG, PPP1R18, THEMIS2, PTGER4, XCL2, EIF3G, GZMH, ERN1, MRPL41, TNFAIP3, HIF1A, DUSP4, IL32, CFAP36, CD70, FGD2, MATK, DPP4, NFKB2, HLA-DQB1, CD2, SYTL3, SNX2, MS4A1, PTP4A2
Column: 41467_2024_45341_MOESM5_ESM.xlsx-Lymphoid-gene

Genes (1115): RPL11, DNM1, COXFA4L3, IFI16, S100A4, GAS6, CTSK, ZFP36L2, TP53I11, FCGR3A, GNS, TNFSF14, ST13, NCF2, UBC, ARPC5, CALM2, CHMP1B, ITPRIPL2, ELL2, TUBB, CPVL, CXCL1, PTGER4, RAB11FIP1, RPS19, RAC1, PTMA, HIF1A, SLC6A6, IL1B, RGS16, PGD, RPS21, MDFIC, IQGAP1, UBE2R2, CD14, DYNLL1, SERPINF1, CD99, CD68, NEDD9, COLGALT1, RASSF5, FABP5, FPR1, CSF1R, IGF1, IRAK2, LAMP1, CLEC5A, ERO1B, EREG, IER2, NBPF19, LIMS1, PLAU, HTRA1, PLTP, FAM13A, MAF, KANK1, TGFBI, AKAP13, RPL13, APLP2, SUMF2, FAM107B, CD163L1, PPP1CB, DNTTIP2, CD163, PRDX3, RPL19, TGFBR1, ADAMTSL4, RPS26, NTAN1, DENND5A, LPAR6, CRYL1, VAMP8, GDE1, ABL2, MARCKSL1, RPLP1, GOLIM4, TLR4, NDFIP1, PNRC1, B4GALT5, SEMA6B, HLA-C, TIMP1, RASGRP3, SESN1, AVPI1, FCER1A, ANKRD10, RIN2, GPNMB, ZC3H12C, CBR1, CAVIN2, SRSF3, MEF2A, FYB1, PLEKHB2, THBD, RPL12, AIF1, PKP2, TIPARP, CXCL5, ADCY7, RND3, CPEB4, PNPLA8, BHLHE40, TLR2, SCN1B, NBN, HLA-E, HIPK2, CD300E, NDRG2, FLT3, LDLR, CCL4, NRIP3, RPL41, EPHX1, CSGALNACT2, HLA-DMB, BLVRB, INSIG1, EPS15, CD59, RAB5C, ARHGAP18, METRNL, CD109, CDC42EP3, ATP6V1F, RASSF4, FNIP2, KIAA0930, S100A12, GNG10, C1QA, PLEKHO2, UCP2, TMED9, SLC40A1, SERPINE1, CLIP4, NUCKS1, YWHAH, CCND1, CCL2, RGS10, FGFR1, SLC25A44, GTF2B, SNX2, RPL39, RPL34, RPS18, SCPEP1, TNRC6B, MFSD1, HDLBP, TFRC, MGST3, NFIC, CST3, AKAP9, MT-ND5, HSP90AB1, EPB41L2, BIRC3, RNF13, MAN1A1, CMKLR1, IL10, RPS27A, TP53BP2, LGMN, RPL35, TCEAL9, DPYSL3, MAP4, NAMPT, SLC43A2, HSP90AA1, VCAN, CLEC4E, MAP2K3, LYVE1, SH3BGRL, RSRP1, RGCC, SIGLEC1, TMBIM1, IER5, EHD1, B3GNT5, CAP1, GAA, RPLP2, DBI, CTSL, CD151, UNC93B1, TNS3, H3-3A, DOK2, CCR7, RIPOR2, CD209, TANK, ADIRF, SLC9A9, P2RY14, IL6R, PNP, TAMALIN, JUN, NFKB1, TRIM47, TMEM176A, ZBTB20, CREBL2, MYH9, PKIB, TTYH3, PID1, PMP22, TPM4, GABRB2, PPP1R15B, TM9SF2, PTPRE, TCN2, TES, SLC7A8, ADGRE2, C5AR1, SH2B3, TACC1, DDAH2, P4HB, AQP9, MSR1, DNAJB4, KLF2, ADIPOR1, STAB1, NFIL3, C19orf38, GK, ANPEP, MS4A7, NFATC2, PTPN1, EFCAB14, CEMIP2, SPP1, CIITA, CX3CR1, LYZ, CTSD, RPL26, RPS8, LAMP2, JARID2, GLMP, F3, IFI27, HSPA8, CRYBG1, RPS20, OPN3, SNX6, RPL36, EIF3K, ICAM1, PLD4, ADORA2A, CYTH4, KRTCAP2, MALT1, SQOR, THBS1, DST, RAP1B, ANXA4, PLXNB2, GRN, TGFBR2, RPL3, HOMER3, ARL4C, PGK1, TNFAIP8, GNG12, PTAFR, RPL22, CFP, HLA-DPA1, FOSB, PIK3AP1, TOB2, CCL18, DAB2, CCRL2, RPS2, SLC38A1, INHBA, BACH1, RNASE1, RXRA, CSTA, IL6, CTSS, LMBRD1, RPS24, FRMD4B, RNF150, FAM133B, TUBB2A, HNRNPA2B1, RPL32, SDC4, TDP2, HNMT, FCN1, NBR1, CD74, CD1E, CD44, SREK1IP1, RALGDS, HEXB, GNAI2, WWP1, RPL5, STK4, RENBP, TNIP1, CXCL3, SMIM3, RPL37, FLT1, PRKACB, GPAT3, AP2A2, RNASE2, GOLGA4, CD164, LIPA, MAFF, WARS1, GATM, NFKBIZ, HRH1, DUSP6, RNF24, ADA2, EIF4E, SWAP70, ADAP2, PTX3, SGMS1, SMIM30, MCEMP1, SLC7A11, BID, APOC1, TREM1, RPL35A, SH3GLB1, SRSF7, PLA2G15, CYTIP, PKM, SLC35F6, C5AR2, SELENOK, TGOLN2, IQGAP2, GPR183, SERINC1, LPCAT1, CNRIP1, LILRB1, SELL, PPA1, PABPC1, SERPING1, CEBPD, CYBB, BSG, RPL17, TAPBP, MMP19, SKIL, CD52, ATP2B1, LTA4H, ADAM28, ARHGAP6, SGK1, TNFRSF1A, ARFGAP3, PEBP1, TET2, HIVEP1, ZBTB38, RPL21, ARRDC3, HLA-DRB5, SURF4, RHOF, RYBP, ATP5IF1, IGF2R, FPR3, IFI30, RPL18, RPL4, CTSB, GASK1B, PLSCR1, IRAK1, EIF4A2, SERTAD2, COMMD6, SLC2A3, ATP6V0A1, TRA2B, CD84, RPS3, ADAM9, TMEM59, ST3GAL1, HSPB1, SYAP1, MGLL, FTH1, NPL, RPL8, SIK3, ASAP2, PIM3, LST1, TMEM123, CCR1, LILRB4, CPM, RPS15, ALOX5AP, RPS28, EMP2, MAPK6, MMP9, NRIP1, HHEX, C1QC, KANK2, SAP18, CDKN1C, ANXA2, TYMP, ANXA5, MPP1, STOM, HMGA1, EGR1, TUBA1C, SIPA1L1, RACK1, PTTG1IP, FOLR2, PPFIA1, NFKBIA, ABCA1, GAPDH, DUSP5, SH3BGRL3, A2M, ARL6IP5, ASAH1, PMAIP1, CCL20, HEXA, MMP14, BASP1, CD4, GSTO1, BTG2, CSF2RA, ZEB2, FTL, GBA1, ADAM8, TSPAN15, SH3BP4, SERPINB1, TCEAL4, WTAP, HINT1, EMP1, LRRC58, NFIA, RPS11, CCDC50, ETS2, ARID3A, BLVRA, REV3L, TPP1, RPL24, EPAS1, NFKB2, CCL13, SNX27, CALU, PDGFB, RPL37A, APOE, SKIC3, SERPINA1, ENO1, DUSP2, PDK4, SCN9A, MRC1, GPR132, HPCAL1, SERPINB9, GIMAP4, SORL1, TOMM7, OTULINL, NINJ1, C6orf62, OSM, C3AR1, ADAM10, RPL15, MS4A4A, NACA, HLA-DMA, RBMS1, DUSP1, EID1, EEF1G, RPL38, PLAC8, RIPK2, MGST1, HLA-DPB1, MFHAS1, IER3, CXCL2, HPGDS, CREG1, HSPD1, HLA-DQB1, SLC44A1, NAF1, NPC2, SLC11A2, GAL3ST4, FGR, CCDC186, ITGAV, AKR1A1, SEC31A, COLEC12, PCYOX1, CCND2, SLC25A37, TPD52L2, CKLF, KLF9, ICAM4, EAF1, IL1R2, MCOLN1, GEM, RPS5, TSPAN4, RPS14, CORO1A, VMP1, MPEG1, HSPA1A, ATF3, GNB2, CTSC, GNAS, CD1C, RPL23, MFSD2A, CYFIP1, RSRC2, SLC16A10, RPL18A, C2, MS4A6A, BAZ1A, CAPZA2, SELENOP, FILIP1L, TICAM1, UPP1, AXL, POLG2, KYNU, RPL29, REEP5, KCNMA1, SOD2, DNAJB1, DSE, BTG3, GNPDA1, GCH1, TNFAIP2, JUNB, CTSZ, RCAN1, TNF, EEF1B2, CKS2, PFKFB3, EEF1A1, TMEM37, NR4A2, TJP2, IER5L, RPS3A, RALA, GNB4, FOSL2, ATP1B3, LCP1, ALDH1A1, FOSL1, SLCO2B1, ZFHX3, GAS7, ATL3, FCHO2, RPL7, MAPK1, MAFG, COCH, CD63, HERPUD1, GADD45B, PECAM1, CLIC4, DNAJA1, SRGN, ARHGAP5, GTF2I, CSF3R, RPS23, SCARB2, RTN3, HCST, HNRNPUL1, TOB1, ITM2B, HEXIM1, QKI, FPR2, BZW1, BMP2K, NLRP3, APH1A, CD55, ZFP36, LTC4S, TBC1D14, TMEM14C, AP1B1, LAPTM4A, PPIF, EIF3F, ST6GAL1, MAP3K8, TGIF1, NRP2, REL, PRSS23, HIVEP2, MAFB, ATP13A3, COX7C, PTMS, FCGR2A, CREB5, SCAMP2, PTK2B, AREG, PEA15, SIRPA, LGI2, ATP6V1A, S100A8, SLC48A1, ZBTB4, RPS25, LCP2, RNF144B, MT2A, HMOX1, MAP4K4, CXCL8, CLTA, CXCR4, LGALS2, FYN, TSC22D3, TRAF1, ATP1B1, LEPROT, C1orf56, CHIC2, DAAM1, NR4A3, FUCA1, LAIR1, MNDA, RNF130, PDXK, TNFRSF1B, DUSP4, NCF1, CHMP3, MACF1, RPL30, ASPH, ACSL1, CST7, ENG, MT-CYB, PLEC, GNA13, PLIN2, TMBIM6, NFE2L1, FAM120A, LSP1, KLF4, SERP1, SERPINB2, IL1R1, IGFLR1, PLAUR, COTL1, PLAAT3, ITGAM, GPR34, C1orf162, RPL27, UBE2D1, RPL9, MPHOSPH6, GPCPD1, ARC, MTHFD2, ITGB5, FCAR, DHRS7, TRIM8, TNIP3, RPL7A, ATP5MG, MBP, NSMAF, CLEC10A, OXSR1, FAU, CLEC3B, TPCN1, CTBS, PHLDB1, MARCHF1, MEF2C, THAP2, NOP10, TIMP2, DDIT4, OLR1, KLHL21, YPEL5, WLS, ECM1, GNG2, DBNDD2, SLC38A2, GIMAP7, RRAD, KDM6B, SPRED1, LHFPL2, FOS, KMO, SYNJ2, TPM1, SRC, APPL1, CLIP1, CKAP4, S100A13, LILRA6, NCKAP1L, FLNA, RPS17, RGS2, ADM, TNFAIP3, CCL3, SLC11A1, RAB1B, LITAF, IDH1, OS9, RPS15A, RPS13, RPS10, EIF1, RPS29, TXNIP, FN1, SNCA, ACSL4, TMEM176B, ISG20, IRAK3, CYB5D1, UBB, CLTC, HLA-DRB1, SAT1, MKNK1, RPL31, AHNAK, SLC2A6, LRP1, SDC3, COMT, EZR, MAPKAPK2, PRMT9, NUPR1, MT-ND2, AKR1B1, CYP1B1, SQSTM1, PHACTR1, DNAAF1, CYBRD1, UVRAG, CTNNB1, MYO1C, RPS27, ZFP36L1, IL1A, USP9X, DICER1, ABHD5, CD81, CD36, PDE4DIP, RPL28, FARP1, ACP5, RPL23A, FXYD6, TLE5, CREM, RPS4X, CAST, NCEH1, USP12, IGFBP4, NCOA4, EFHD2, PLEK, RAP2B, ISCU, BRD2, HSPH1, STT3B, RAB10, RPS7, MGAT4A, SPATS2L, GNG11, UBA52, MYO1G, TAOK1, OGFRL1, RPL13A, B4GALT1, SPPL2A, MYO5A, ARHGEF12, BRI3, PDCD6IP, ZNF331, ACAP2, PLXDC2, PDGFC, TMEM273, GSN, TNS1, CD302, ETV3, GYPC, HLA-DRA, STXBP2, BTF3, SLC39A8, SLC7A7, HLA-A, DMXL2, EMB, RNASET2, AMD1, NEU1, SLC7A5, FCER1G, SPI1, NRP1, CCPG1, FRMD4A, GLG1, MAP3K20, CYCS, TNFSF12, ETF1, CES1, KTN1, PDIA4, HLA-DQA2, SLC43A3, ADAM17, MAMDC2, XBP1, ITGAX, RPL6, IL2RG, JAML, KLF6, RPSA, IFNGR2, CIRBP, IL7R, MARCO, FCGR2B, KCTD12, PDIA6, ITSN1, MXD1, RPS12, NPTN, CFLAR, PDE4A, EVI5, ZBTB43, RGS1, NUMB, HSPA1B, GBP2, CTSA, NAP1L1, SLC25A19, SYNE1, RPL10A, NCF4, SOCS3, AFF3, ARL8B, DOT1L, CCDC170, TCF4, SUB1, RPLP0, TLR7, EPS8, GCA, LPP, PLD3, EPB41L1, TPPP3, HLA-B, PHLDA1, IL1RN, FNDC3B, RHOB, SERPINB8, DRAM1, ZNF281, SPHK1, RBPJ, PPP1R15A, CITED2, CFD, CAPZB, NUCB1, LTBP2, RPS16, CD48, CDC50A, CCNH, ZC3H12A, NFE2L2, CYRIA, AGFG1, LPXN, ARHGDIA, VAT1, RPS6, CALM3, HSP90B1, CDKN1A, APOBEC3A, CCL4L2, MERTK, F13A1, DPP7, HLA-DQA1, CD53, RPL10, HCAR3, AHR, TMT1A, ANKH, MARCKS, CD93, KCNN4, RILPL2, CTSH, TREM2, VSIG4, CANX, S100A9, STX11, GPR84, RPS9, LILRA5, GJB2, RPL36A, PSAP, DSTN, PTGS2, DAPK1, VEGFA, SEPTIN11, CLN8, ME1, G0S2, DDX24, CHID1, GLUD1, SGTB, FUS, RGL1, KIF1B, H3-3B, AGO2, BCL2A1, ITGA5, RABGEF1, CAB39, BTG1, PEPD, CD46, DOCK4, SYNCRIP, PLEKHM2, VIM, RPL14, SAMSN1, FERMT3, HLA-F, PLXND1, CCL3L1, FCGRT, TPST2, CEBPB, ARL5B, RHOA, TNFAIP6, RAPGEF2, TMEM127, WDFY3, PDE4B, ZNF267, SMAD2, LILRB5, BCAT1, RPL27A, C1QB, TSPAN3, LIMD2, ARID5B
Column: 41467_2024_45341_MOESM5_ESM.xlsx-Myeloid-gene

Genes (53): CTSZ, ECM1, GPAT3, ENG, CTSK, CAPG, CREM, IRF4, COL6A1, SLC2A5, FCGR3A, ADIRF, MT-ND1, CD81, SPP1, LAMB3, EIF1, SMAD3, ACKR3, PRDM8, COL6A2, MT-ND2, MT-CO3, ABCA6, ANXA4, ATP1B1, MT-ND3, KIFC3, PFKP, TTN, DNTTIP2, USP36, CIB1, SNN, OLFML2B, LGALS3BP, P4HA2, RPS27L, AKR1C3, RTL8C, CAVIN3, HCFC1R1, CD9, PDPN, PAPSS1, CD151, EIF3L, ADAM9, CRTAC1, HSD3B7, NUPR1, ATOX1, CHST7
Column: 41467_2024_45341_MOESM6_ESM.xlsx-Myeloid-gene

Genes (8): MT-ND1, MT-ND3, CXCL8, MT-ND2, COCH, BIRC3, SPP1, ADAM8
Column: 41467_2024_45341_MOESM6_ESM.xlsx-MERTK_LYVE1high-gene

Genes (58): COL6A1, CCRL2, TPRA1, CCNH, C5AR1, TTN, MRPS34, LITAF, RILPL2, TLNRD1, CREM, PFKFB3, LSP1, CLEC11A, HSD3B7, MNMIP1, CFLAR, MARCKSL1, CSF2RA, MYO1G, NFKB1, ATP1B3, ITGAX, SNN, MT-ND3, REL, TNFRSF1B, RANBP2, TXNIP, PGAM1, SERPINB9, EPAS1, ZNFX1, NFKB2, MT-ND1, ADIRF, ATP1B1, MT-ND2, GNA13, FCGR3A, COL6A2, ID2, BIRC3, PKM, ARID3A, CTSK, IL6R, KIFC3, ADAM8, SDC2, IGFBP7, ANKRD12, ZC3H12C, ADA, CLN8, TP53INP2, RPS27L, SNX9
Column: 41467_2024_45341_MOESM6_ESM.xlsx-MERTK_LYVE1low-gene

Genes (90): ARID5B, GSN, IL1A, TAGLN2, TNS1, CD151, GCLM, SCARB2, TREM2, CYBRD1, LILRB5, CAPZB, AP2A2, OTUD1, MSR1, IDH1, POU2F2, DSC2, STOM, SLC16A10, MARCO, CAPG, IL1B, FCGR3A, KCTD12, RNASE1, FPR3, ANXA4, DAB2, CTSB, PRDM8, PLD3, C2, NRP1, CREM, BID, CASP1, ADAM9, ACP5, ECM1, GPR35, CD81, GRN, BMP2K, CTSD, NSMAF, MMP14, RPL18A, PLXND1, GPAT3, RPL35A, GNG10, MAF, NOP53, ARHGAP18, VAT1, RPL23A, CD163, PLTP, CSF1R, SPP1, EGR1, FCGR1A, LGMN, ITGB5, MS4A4A, ENG, COLEC12, RPS27, DPYSL2, TIMP1, ACTB, TGFBI, GPNMB, FN1, TSC22D1, HCAR3, CIB1, RPL11, CTSZ, CALU, KLF9, HCFC1R1, CD14, CD9, TXNRD1, CSF2RA, CASP4, MAMDC2, SLCO2B1
Column: 41467_2024_45341_MOESM6_ESM.xlsx-MERTK-CD48-gene

Genes (6): SEMA4A, CRIP2, BID, AQP1, EGR1, CLEC11A
Column: 41467_2024_45341_MOESM6_ESM.xlsx-capsule_vs_synovium-gene

Genes (129): MT-ND2, STARD4, PRG4, GPI, MFHAS1, F2R, LEPR, FBXO4, GALNT12, CLIC5, MT1F, EIF4EBP1, COXFA4L2, FHAD1, MBP, HBEGF, NTN4, KCNQ5, MBOAT1, PCSK6, CLSTN2, COL7A1, FOXD1, NDP, JMJD1C, MT-ND1, ERFE, PDE4D, EFNB2, ADTRP, MT-ND3, C1QL1, NRP1, CLEC14A, ALKBH7, ABCA1, CHST7, SOX13, CSF1, GALNT18, NT5DC2, MT-CO3, INPP4B, SMOC1, MALL, LRFN5, CXCL1, NR4A3, IDH2, IL17RD, GRK5, TGFBI, ITGA8, COL22A1, BEND7, CCN4, KCNK6, HIC1, CMKLR2, ZNF331, RASL11A, SYNDIG1, HLA-F, NRP2, GPC5, APOE, WNT9A, NICOL1, CD82, GMDS, SEZ6L2, COL5A2, HHIPL1, UST, IL6R, TPM2, PODXL2, CHST6, MEGF10, C17orf58, PPL, MT1G, HSD17B11, SREBF1, PLCB1, MIA, MMP13, THAP2, CLIC3, RASIP1, SYNPO2, RNF144B, ZDBF2, ABCG1, HSBP1L1, LRP5, TPCN1, MT-ATP6, EVI2A, SLC39A4, CLIC2, ANKRD28, PLOD1, TIAM1, NXPH4, PODNL1, NEGR1, PLOD2, ALDH1A1, RAC2, GOLGA7B, BEX4, PLBD1, IL13RA1, DYRK4, KCNN4, CENPV, CHST3, GAB2, GPNMB, ZNF880, SCN4B, KLF11, SPARCL1, MYLIP, TNFSF11, CIMAP3, DOCK5, THEMIS2
Column: 41467_2024_45341_MOESM7_ESM.xlsx-Fibroblasts-gene

Genes (142): FZD4, SOX5, NAIP, DLX4, PGK1, ADTRP, SOCS1, MT-ATP6, KCNN4, NEGR1, COX6A1, PSME2, HIC1, LRRN4CL, KIAA0040, OLFML2A, COXFA4L2, ACVRL1, CFH, TIMP1, TNFSF11, S100A3, KLHL15, IDH2, EIF4EBP1, ABLIM1, SMOC1, LAMA2, NDUFS5, PLIN3, MBOAT1, SCD, MT1X, PTGER4, MT-ATP8, RAMP2, UQCC2, IL13RA1, FOXC2, GOLGA7B, HHIPL1, POU3F1, CLCN5, TPI1, LRRK2, CHST3, SERPINI1, UXT, ADA, ALDH1A2, MT-CYB, TRIP10, GPNMB, MAGED1, ST3GAL5, TGFBI, CD82, PODN, IL17RD, PLOD1, KIF27, OSBPL1A, SPRY1, ALDOC, SEZ6L2, IL13RA2, ANPEP, LEPR, LSM7, CAPS, MT-ND4L, INMT, SRGN, MT-CO3, MYO10, MT-ND2, CDC50B, FBLN2, VEGFC, CELF2, CLIC2, HACL2, TMOD2, DDR2, CPED1, SAMHD1, PLBD1, VPS25, MT-ND1, MYLIP, CHST11, ANGPTL4, MT-ND5, C16orf89, ZNF880, CHST6, IRX5, SGCE, ASS1, NR2F2, ENO1, MT-ND3, PNP, HEG1, C1orf122, EBF2, BEX4, PERP, GSN, FKBP9, SPARCL1, NRP2, TMEM158, F2R, CD34, FBLN1, ITGA8, PLK3, RNF144B, SQSTM1, CACHD1, TNFRSF6B, NFIX, CDKN1C, MT1F, TREM1, FOXD1, HIF1A, MT-ND4, PGAM1, SLITRK4, MIF, BCAT1, SLC38A5, CRTAC1, MT2A, SVEP1, GPC4, CMIP, GPR155, C12orf75, MCOLN3
Column: 41467_2024_45341_MOESM7_ESM.xlsx-DKK3_FMOD_POSTNlow-gene

Genes (24): SDC2, HSPA1A, RBP4, HSPA1B, APOE, SRGN, DNAJB1, IGF1, PLPP3, NT5DC2, PDE4D, TUBB2B, EDIL3, COMP, SCG2, SCRG1, SFRP1, FTL, IFITM2, SLPI, GAS6, PTGS2, BMP4, IGFBP4
Column: 41467_2024_45341_MOESM7_ESM.xlsx-APOE-gene

Genes (16): THBS1, COXFA4L2, TGFBI, SRGN, CRTAC1, ZBTB21, CEBPG, SMOC1, CAPS, TNFAIP2, GCLM, AKAP12, TREM1, PTGFR, GSN, CHI3L2
Column: 41467_2024_45341_MOESM7_ESM.xlsx-ACAN_POSTNhigh-gene

Genes (9): PKDCC, EVI2A, MGP, KCNJ15, COXFA4L2, C17orf58, TRPS1, CYGB, SMOC1
Column: 41467_2024_45341_MOESM7_ESM.xlsx-CXCL2-gene

Genes (218): NBL1, ICAM2, ACTN1, CYRIA, CERCAM, IGFBP7, SQLE, LRRC15, DCBLD2, COL1A2, CRLF1, NT5DC2, FXYD1, IVNS1ABP, NHERF1, COL6A3, HSD17B11, RFTN2, HTRA4, SCRG1, PLEKHO1, HSPB1, ERO1A, PDLIM5, DNM1, RAB31, GALNT18, COL22A1, BGN, DKK3, CLTC, TMEM196, NNMT, EVL, TPM2, ITGAV, RBP4, ASPH, XYLT1, SPARC, NICOL1, DAB2, FGL2, PTPRD, TSPAN7, HLA-F, CTSK, PRELP, OAF, PDLIM7, AKR1C2, IER2, TNC, LRP5, CHI3L2, CRISPLD2, SOX9, CREB5, GLUL, MIF, ISLR, FGF10, ERRFI1, FMOD, GPI, CPNE8, SOD3, PDE1A, C1QTNF7, APP, MBP, GLI3, COL3A1, TNXB, ITGBL1, EDIL3, LTBP1, CHST2, TFPI, SESN3, BACC1, VCAN, MXRA5, PODNL1, ARL4C, COL5A1, ZBTB7C, COL6A1, TPBG, ADGRE5, GALNT5, UST, NTN4, TPI1, ALDH1A3, FMNL1, LTBP2, KHDRBS3, MT-ND2, FRMD4B, CLEC3B, PAPSS2, PGAM1, ATP6V0A1, IKBIP, COL1A1, COL8A1, IGFBP3, C11orf96, ANGPTL4, C12orf75, MT-ND3, PXDN, PYCARD, PCSK6, FXYD5, AXL, PKM, TIMP2, FIBIN, COL5A2, PRCP, MT-ND5, CAPG, ECE1, CMKLR2, STEAP4, KDM6B, TSHZ2, DNASE1L3, COMP, GALNT10, TGFBI, CLEC11A, SEMA3E, MT1G, DPT, THBS2, MT-ND1, SEMA5A, ADAMTSL3, NPEPPS, MT-ND4L, TREM1, EPB41L1, TPCN1, COPZ2, CNTNAP3B, HOXA9, TSPAN2, HBEGF, PDGFRB, PTN, HOMER3, PLP2, RGS10, EGFR, LRRN4CL, FGFBP2, SCARA5, SPON2, CSF1, PLEKHA2, COLEC12, CDO1, COL8A2, AEBP1, MT-CYB, ARL4D, HOXA10, SPARCL1, GRK5, NME1, LUM, PRNP, KIAA0040, PHLDA3, MT-ATP8, ARHGAP20, TUBB2A, THY1, MTUS2, GAPDH, C17orf58, CTTNBP2, ITIH5, TGFB2, EFNB2, CIMAP1B, RAI14, NRP2, MMP2, LIMA1, CES1, PLGRKT, ZDBF2, ERC1, ANKH, SH3PXD2A, RASL11A, COL5A3, CLIC5, SRPX2, PLAUR, SLC16A3, TIMP1, SLC7A2, SV2B, MAPK3, PPP1R14C, ITM2C, ENO1, MT-CO3, ASPN, RELL1, FLNB, TSPAN15, CILP
Column: 41467_2024_45341_MOESM7_ESM.xlsx-CLIC5-gene

Paper: PMC10876649 (part 1 of 3)
